Paper: PMC9528698 (part 18 of 51)
Source: Rummagene, which extracts columns of genes from supplementary tables. Genes are given as human symbols even where the study used another organism, and not in the table's order.

Column: NIHMS1835045-supplement-Supp_table_44_9.xlsx-TTN_control-Gene
Genes (89): ABTB3, ADAMTS10, ALOX15B, ATP10A, CCND3, CCNG2, CD74, CELF2, CHPT1, CLEC4E, COL21A1, COX7A1, CPM, CSGALNACT1, CSRP3, DPEP2, DTNA, ECI1, ELMO1, FAM117B, FKBP5, FYN, GARNL3, GCLC, GFOD1, GLDN, HDAC9, HGF, HLA-DPA1, HLA-DPB1, HLA-DQA2, HLA-DQB1, HLA-DRA, HLA-DRB1, HLA-DRB5, IL15, IMMP2L, INSR, ITM2B, JAML, KANTR, KCNE1, KIAA0513, MB, MDH1, MEGF9, MS4A14, MS4A4E, MYL2, MYL3, NBPF26, NHSL1, NPPA, NUDT16, OGFRL1, PDE3B, PDK4, PKP2, PLCB1, PRELID2, PRKAR2B, PRKCE, PRKCH, PSTPIP2, RASAL2, RPL8, SARAF, SLC1A3, SLC44A2, SMAP2, SNX10, SORT1, SPMIP4, SRGAP1, SRGAP2, SRGAP2B, ST6GALNAC3, TANC2, TCAP, TFCP2L1, TPM1, TSC22D3, TUT7, TXNIP, VNN1, WASHC2A, ZBTB16, ZNF630, ZNF846

Column: NIHMS1835045-supplement-Supp_table_12_1.xlsx-control_LMNA-Gene
Caption: expressed genes (DEGs) in disease connoted increased stress (for example, NPPB) and apoptosis (Tables S7-**12**)
Genes (200): A2M, ABCG1, ABHD13, ADAM11, ADGRA3, ADRB1, ALPK2, ANKRD9, AQP4, AQP7, ASB10, B4GALNT3, BHLHE40, BMP7, BZW2, C14orf180, C7, CADPS2, CCDC85A, CD276, CDCA2, CDCA7L, CEP85L, CFD, CHDH, CHL1, CLCN3, CLDND1, CLGN, CLIC6, CNTNAP3, COL15A1, COL6A1, COL6A2, COMTD1, CORIN, CRACR2B, CREB1, CUL4A, CXADR, DAAM1, DAP, DDX11, DIAPH3, DNAH11, EDA, EEF1AKMT2, EFEMP1, EFHC2, EGF, ELF2, EML1, ETS1, EYA1, FAM219B, FBXL5, FBXW7, FBXW8, FER1L6, FGF12, FGF14, FHIP1A, FKBP2, FLT3, FRAS1, FRS2, FSD2, FYCO1, G0S2, GALNT16, GALNTL6, GATA4, GJA1, GPC5, GPNMB, GPRIN3, GRIK1, GRIN2A, GRIP1, GRM8, GRXCR2, HADH, HAND2, HECW2, HEY2, HINT2, HMBOX1, HRH2, IDH2, IL1RAPL1, IRF2, ISOC1, ITGB6, ITPRID1, KDM4C, KY, LHFPL6, LPCAT4, LRP1, LRP4, LRRC10, LRRC39, LRRTM4, LRTM1, LSAMP, MANBA, MAP3K14, MAP3K8, MARCHF11, MGP, MID1IP1, MLXIPL, MMP15, MPPED2, MTA1, MTUS2, MYL6, MYL7, NAV3, NFE2L3, NFXL1, NKX2-5, NR3C2, NRIP1, NRP1, NUDT4, NUDT4B, PARM1, PCOLCE, PDE1C, PDLIM5, PFKM, PHACTR3, PITPNM2, PKIA, PKP4, PLA2G2A, PLN, PPARGC1B, PPP1R17, PPP1R1C, PPP1R3B, PPP1R42, PPP2R5C, PPP3CA, PRELID2, PRSS48, PTDSS1, RAB2A, RAP2C, RCAN1, RFC1, RGS3, RIC1, RRAD, RSBN1L, RSU1, SBK1, SDK1, SEC14L5, SGMS2, SH3BP2, SH3KBP1, SH3RF2, SLC12A7, SLC25A13, SLC29A1, SLC35F1, SLC36A2, SLC4A4, SLC51A, SLCO5A1, SMARCAD1, SMYD1, SNX6, SPHKAP, STK17A, STRIP2, STXBP6, SYPL2, TBX20, TCF24, TECRL, TESC, TLL2, TMEM65, TNFAIP8, TOX, TPM2, TRIQK, TRPC4, TSPEAR, UBAP2, UGT2B4, VIPR2, YWHAZ, ZFP57, ZMAT4, ZNF521, ZPBP

Column: NIHMS1835045-supplement-Supp_table_12_1.xlsx-control_PKP2-Gene
Caption: expressed genes (DEGs) in disease connoted increased stress (for example, NPPB) and apoptosis (Tables S7-**12**)
Genes (101): A2M, A4GALT, ABCG1, ACTN1, ADAM12, AKAP9, ALPK2, B3GAT2, B4GALNT3, BMP7, BZW2, CADPS2, CCDC85A, CDCA2, CDCA7L, CFD, CIAO1, CLCN3, COL4A2, COL6A2, CORIN, CRIP2, CXADR, DENND2B, DIAPH3, EGF, EPHB1, FBN2, FGFR1, FPGT-TNNI3K, G0S2, GATA4, GEM, GPRIN3, GRIP1, GRK5, GRXCR2, GSS, H4C3, HAND2, HGSNAT, HRH2, IDH2, INSL6, IRF2, ITGA3, KIF26B, KIFC3, LIMS2, LMNA, LPCAT4, LRP1, LRP4, MARCHF11, MCTP2, MMP15, MPPED2, MTSS1, MYL6, MYL7, MYL9, MYO1E, NFE2L3, PDE4B, PDE7B, PHACTR3, PITPNM2, PKP4, PLA2G2A, PPARGC1B, PPP1R1A, PPP1R1C, PPP1R42, PRELID2, PTDSS1, RANBP6, RASSF3, RGS3, RNF122, RNF157, RSBN1L, RSU1, SDK1, SEC14L5, SGCB, SH3RF2, SLC12A7, SLC29A1, SLC4A2, SLIT3, SMYD1, STEAP3, SYNM, TBX20, TESC, TMEM65, TNFAIP8, TPM2, TRPC4, XIRP2, ZNF521

Column: NIHMS1835045-supplement-Supp_table_12_1.xlsx-control_PVneg-Gene
Caption: expressed genes (DEGs) in disease connoted increased stress (for example, NPPB) and apoptosis (Tables S7-**12**)
Genes (36): ABCB7, ACAA1, CADPS2, CDCA2, CES2, CFD, COL6A1, COL6A2, CYC1, DNAH11, EDA, FPGT-TNNI3K, G0S2, GRXCR2, HAND2, HEY2, IDH2, MYL6, MYL7, MYO1E, NFE2L3, NR4A1, NR4A3, PLA2G2A, PRELID2, RNF122, SAT1, SDK1, SH3RF2, SLC12A7, SLC29A1, TESC, TLL2, TOGARAM2, TPM2, ULK3

Column: NIHMS1835045-supplement-Supp_table_12_1.xlsx-control_RBM20-Gene
Caption: expressed genes (DEGs) in disease connoted increased stress (for example, NPPB) and apoptosis (Tables S7-**12**)
Genes (113): ADAM11, ADAM23, ADCY5, ADGRA3, ADRB1, ANGPT1, APOBEC2, AQP4, AQP7, ASB11, BHLHE40, BMP7, BZW2, C14orf93, CCDC85A, CCDC9B, CDCA2, CEP85L, CLCN3, CNTNAP3, CNTNAP3B, COL15A1, COL6A2, COMTD1, CORIN, CPNE4, CSRP2, CUL4A, DHRS7C, EGF, FER1L6, FGF12, FSD2, G0S2, GALNTL6, GJA1, GPC5, GRIK2, GRM8, GRSF1, GRXCR2, HAND2, HCN1, HECW2, HEY2, HRH2, IDH2, IL1RAPL1, KLHL23, LPCAT4, LRP1, LRRC39, LRRTM4, MAP3K14, MARCHF11, MET, MMP15, MS4A13, MTA1, MYL6, MYL7, NECTIN3, NFE2L3, NFXL1, NKAPL, NREP, NRP1, NUDT4B, PARM1, PFKFB3, PHACTR3, PKIA, PKP4, PLA2G2A, PLK2, PLN, PLPP7, POLM, PPP1R1C, PPP1R3C, PRELID2, PTDSS1, RALYL, RNF207, RRP8, SACK1B, SAMD5, SEMA3C, SH3KBP1, SH3RF2, SLC12A7, SLC29A1, SMYD1, SOX5, SPHKAP, STEAP1B, STRIP2, STXBP6, TBX20, TECRL, TENT5A, TENT5C, TGFA, TLL2, TMEM65, TOX, TPM2, TRPC4, UBAP2, UGT2B4, VIPR2, ZFX, ZMAT4

Column: NIHMS1835045-supplement-Supp_table_12_1.xlsx-control_TTN-Gene
Caption: expressed genes (DEGs) in disease connoted increased stress (for example, NPPB) and apoptosis (Tables S7-**12**)
Genes (188): A2M, ABHD14B, ADAM11, ADAMTS7, ADRB1, AK9, AKAP19, ANGPT1, ANGPTL4, ANKRD9, APOD, AR, B3GALNT1, B3GALT2, B3GAT2, B4GALNT3, BHLHE40, BMP7, C14orf180, C1R, C7, CA1, CACNB2, CCBE1, CCL2, CDCA7L, CEP85L, CFD, CHDH, CHL1, CLCN3, CLGN, CNTD1, CNTNAP3, COL15A1, COL6A1, COL6A2, COMTD1, CORIN, CSRP2, CTSC, CYB5A, DAAM1, DCN, DHRS7C, DNAH11, E2F5, ECT2L, EDA, EEF2K, EFEMP1, EML1, ENOX1, ENPEP, EPHB1, EPS8, ETNPPL, ETS1, ETV6, EYA1, FABP4, FBXL13, FER1L6, FGF12, FGF14, FLT3, FOS, FRAS1, G0S2, GALNTL6, GAREM1, GAS2, GJA1, GPD1, GPR34, GRIP1, GRM8, GRXCR2, HAND2, HEY2, HGSNAT, HMGN3, HRH2, HTR4, IDH2, IL1RAPL1, IL1RAPL2, IRF2, ITGB6, ITPRID1, KAZN, KCNIP1, KIF26B, LHFPL6, LPCAT4, LRP1, LRRC53, LRRK1, LRRTM4, LRTM1, LSAMP, MAP3K8, MARCHF11, MEF2C, MEIS1, MEP1B, MID1IP1, MMP15, MPPED2, MRPS6, MTA1, MYL6, MYO1E, NDC80, NECTIN3, NFXL1, NKX2-5, NR4A3, NRP1, NTRK3, NUDT4, PCOLCE, PDE1C, PDE4B, PDE7B, PHACTR3, PITPNM2, PKIA, PKP4, PLA2G2A, PPARGC1B, PPP1R12B, PPP1R16A, PPP1R1C, PPP1R3C, PRELID2, PZP, RAPGEF4, RASSF3, RBFOX1, RNF122, RSU1, SACK1B, SAMD5, SBK1, SCUBE3, SEMA3A, SEMA3C, SEMA5A, SGCB, SH3KBP1, SH3RF2, SIAH1, SLC12A7, SLC16A7, SLC29A1, SLC30A10, SLC36A2, SLCO5A1, SLIT3, SMYD1, SNAI3, SPAG16, SPHKAP, STAT3, STEAP3, STRIP2, STX16, STXBP6, SYT2, SYT9, TBX20, TESC, TLL2, TMEFF2, TMEM65, TPGS2, TPM2, TRPC4, TSHR, UBAP2, VAT1L, VIPR2, WBP2NL, YWHAZ, ZNF213, ZNF385B, ZPBP

Column: NIHMS1835045-supplement-Supp_table_35_2.xlsx-control_LMNA-Gene
Genes (137): A2M, ADAM23, ADAMTS18, ADCY5, ADGRE5, APLNR, BRCA2, C11orf96, C2CD4B, CALCRL, CASP8, CCDC178, CCDC85B, CCL2, CCL8, CD34, CDH13, CEACAM1, CIC, CLEC2B, COL15A1, COL1A1, COL1A2, COL3A1, CPNE5, CPXM2, CSRP2, CXCL10, CXCL12, DACH1, DCHS1, DISC1, DPF3, DPYSL3, DTNB, DYNLT5, DYSF, EFEMP1, EMCN, FADS2, FADS3, FAM167B, FAP, FLRT2, FN1, GASK1B, GDPD5, GNA14, GNG11, GPC5, GRXCR2, HMCN1, HOXB3, HOXD3, HRH1, HSPB1, IFI44L, IFIT2, IGFBP7, IL33, IRAG2, ISG15, ISM1, ISOC1, JAK3, KITLG, KLHL6, LAMA4, LAP3, LMO2, LRP1, LZTS3, MBD3, MBP, MEOX1, MILR1, MPPED2, MRPS6, MYBPC3, MYH6, MYL7, NLGN4Y, NOP56, OPN5, PDE1C, PDE4D, PDGFB, PDGFRB, PHLDB2, PKP4, PLAU, PLCL1, PLEKHO1, PRCP, PRICKLE1, PROM1, PTP4A3, RAB30, RAD51C, RASGRP3, RGS6, ROBO1, RSAD2, RYR2, SDCBP2, SELE, SESN3, SLC39A1, SLC6A6, SLC8A1, SLC9C1, SNAP25, SNTB1, SPARC, ST8SIA4, STEAP1B, STEAP4, TGFBR2, THSD7A, TLL1, TM4SF1, TM4SF18, TNC, TNFRSF19, TNFSF10, TNS3, UGCG, UXS1, VCAM1, VCAN, XKR4, YOD1, ZEB2, ZFP36L2, ZNF429, ZNF436, ZNF608

Column: NIHMS1835045-supplement-Supp_table_35_2.xlsx-control_PKP2-Gene
Genes (90): ABCC9, ADAMTS18, ADAMTS9, ADCY5, AGA, APLNR, BAALC, CCL8, CDH13, CDH2, CDK18, CIAO3, CLIC5, COL15A1, COL1A1, COLGALT1, CORIN, CXCL10, DACH1, DPY19L2, DTNA, DYNLT5, DYSF, EMCN, ETV1, FAP, FGF12, FHL2, FHOD3, GPC5, GRXCR2, H1-4, HHEX, HSPB1, HSPB7, IFIT2, IGFBP5, IGFBP7, INHBA, IRAG2, IRX3, ISOC1, KCNMB3, KITLG, LZTS3, MBP, MEOX2, MLEC, MPPED2, MRPS6, MYBPC3, MYH6, MYL7, NRP2, OPN5, P2RY8, PARP14, PDE1C, PDE3A, PDGFRB, PIK3C2B, PLCL1, PLK2, PROM1, RAB29, RAB30, RASGRP3, RBM20, RCN1, ROBO1, RYR2, SLC16A7, SLC25A21, SLC6A6, SLC9C1, SLIT2, SOX4, STEAP1B, STXBP6, SV2B, TEX14, TLL1, TNC, TNFRSF19, TNFSF10, TNIK, TNNT2, TTN, VCAN, VEGFC

Column: NIHMS1835045-supplement-Supp_table_35_2.xlsx-control_RBM20-Gene
Genes (55): ADAMTS18, APLNR, ARK2C, BAALC, CANT1, CCDC85C, CCL8, CDH13, CDK18, CHODL, CLVS1, COL15A1, COL1A1, COL3A1, COL5A3, COLGALT1, CXCL10, DPYSL3, DYSF, EMCN, FAM167B, FAP, FLRT2, GPC5, GRXCR2, JAK3, LRP1, MB21D2, MBP, MEOX1, MOB3B, MPPED2, NLGN4Y, NTN1, OPN5, PROM1, PTGER4, PTP4A3, RAI14, RASGRP3, RNASEH2B, SH3TC1, SLC25A21, SLC9C1, SLCO2B1, SNTB1, TBXA2R, TLL1, TNC, TNFRSF19, TNFSF10, VPS18, XKR4, ZNF436, ZNF608

Column: NIHMS1835045-supplement-Supp_table_35_2.xlsx-control_TTN-Gene
Genes (98): ADAM23, ADGRB3, APLNR, ARHGEF17, BAALC, C11orf96, C2CD4B, CCL2, CCL8, CD200, CDH13, COL15A1, COL1A1, COL6A1, COL6A3, CPED1, CPNE4, CPXM2, CXCL10, DACH1, DPF3, DTNB, DYNLT5, DYSF, EFR3B, EMCN, ENAH, ETV1, FAM167B, FAP, FCN3, FLRT2, FMNL1, GASK1B, GDPD5, GNG7, GPC5, GRXCR2, HMCN1, HRH1, IFIT2, IGFBP7, IL33, INHBA, IRAG2, IRAK2, KITLG, LPCAT4, LRP1, LY96, MAGI1, MAML2, MBP, MEOX1, MILR1, MPPED2, MRPS6, MYL7, NAGLU, NLGN4Y, OAF, OPN5, PDGFB, PGCKA1, PIGX, PKNOX2, PKP4, PLA2G2A, PLAU, PROM1, PTP4A3, RAB30, RASGRP3, RCN1, RELB, RGS16, SELE, SEMA3A, SEMA6D, SERPINH1, SESN3, SLC25A21, SLC9C1, SLFN12L, ST8SIA4, STEAP1B, STXBP6, TEX264, THSD7A, TLL1, TM4SF1, TNC, TNFSF10, TNS3, UGCG, VCAN, ZNF436, ZNF608

Column: NIHMS1835045-supplement-Supp_table_20_5.xlsx-LMNA_control-Gene
Genes (121): ACSL1, AFF3, AGMO, AIPL1, AKT3, ALMS1, ANTXR2, APBB2, ARHGAP10, ARHGEF26, ARL15, ASAP1, ASCC3, ATOSA, ATP10D, ATP9A, BABAM2, CARMIL1, CENPC, CEP104, CFH, CHST7, CLMN, CNTRL, COL19A1, COL8A1, CP, CRYBG3, CTDSPL, CTSF, DLD, DYNC2LI1, EEF2K, ENOX2, ENTREP1, ERRFI1, EZR, FBXO32, FBXO42, FCHSD2, FGD4, FKBP5, GAB1, HCFC1, HEYL, HTR4, IGFBP2, IMMP2L, IQCN, ITGA1, KALRN, KANK1, KIF13B, KLF12, KLF15, KLF2, LAMB1, LGR5, LOXL3, MAMDC2, MAN1A1, MAP2, MAP4K3, MED13L, NEDD4, NIN, NOX4, NPAS3, NRXN3, OGFRL1, PARD3B, PCSK6, PER1, PHIP, PI16, PIK3CA, PKHD1L1, PLCG2, PLSCR4, PLXDC2, PLXNA2, POC1B, PPM1B, PRR16, PTPDC1, PTPN13, PXDNL, RANBP17, RBL2, RBMS1, RHOBTB3, RNF115, RNF217, SAMHD1, SEPTIN11, SLC22A15, SPRED2, SSX2IP, STK17B, SVEP1, SYTL4, TBC1D19, TBC1D32, TBC1D5, TBCK, TMEM132C, TMEM144, TPD52L1, UACA, USP53, VGLL3, WASF2, WDFY2, WDR47, WNK3, ZBTB16, ZDHHC21, ZFAND5, ZFP90, ZNF438, ZNF667

Column: NIHMS1835045-supplement-Supp_table_20_5.xlsx-PKP2_control-Gene
Genes (236): ABCA5, ABLIM1, ACSL1, ADAMTS5, ADCYAP1R1, ADIPOR2, ADNP2, ADRA1B, AFF1, AFF3, AGMO, AGTR1, AHCTF1, AKT3, ALDH6A1, ANKRD28, ANTXR2, APBB2, ARHGAP10, ARHGAP26, ARHGAP5, ARL15, ARRDC2, ASAP1, ASAP2, ATOSA, ATP10A, ATP10D, ATP11B, ATP9A, BEAN1, BICRAL, BMP2, BMP4, BNIP3L, BTG2, CARMIL1, CCND3, CD37, CENPC, CFH, CHST7, CLASP1, CLMN, CNKSR2, CRACD, CTDSPL, CTTNBP2, CYP4B1, DAAM2, DOCK5, DOCK9, DYNC1I1, ECHDC2, EDN1, EEF2K, EFHD1, EGFR, ELF1, EMILIN3, ENOX2, ERRFI1, EZH1, FAM117B, FBXO42, FCHSD2, FGD4, FKBP5, FNIP2, FOSB, FOXO1, FOXO3, GDF15, GHR, GLUL, GRB10, HBB, HBP1, HMGCLL1, HSD17B11, ICA1L, IL16, IMPA1, INPP5A, INSR, INTS6, IP6K2, IRAK3, IRS2, ITGB8, KALRN, KANK1, KDM3A, KDR, KIF13B, KLF12, KLF15, KLF2, KLF7, KLHL24, LAMB1, LENG8, LHFPL6, LIFR, LIMD1, LIN7A, LRMDA, MAGI2, MAMDC2, MAN1A1, MAP2K6, MBNL3, MED13L, MED23, MFAP5, MITF, MOB3B, MTSS1, MTUS1, MXI1, MYORG, NAP1L1, NBEA, NCKIPSD, NCOA2, NCOA3, NEDD4, NFATC2, NHSL1, NIBAN1, NIPAL2, NLGN4Y, NOX4, NPAS3, OGFRL1, OSBPL9, PARD3B, PCOLCE2, PCSK6, PDE3B, PDGFD, PDK4, PDZD2, PER1, PHIP, PHLDA1, PIK3CA, PIK3R1, PIP4K2A, PITPNM2, PIWIL4, PKHD1L1, PLEKHA2, PLXDC2, PLXNA2, PODN, PPM1B, PPP1CB, PRELID2, PREX2, PRPS1, PRR16, PSMA1, PTBP2, PTEN, PTGDR, PTPN13, PTPN9, PXDNL, RAB8B, RANBP17, RAP1A, RAPGEF5, RASAL2, REPS1, REPS2, RERE, RFTN2, RGCC, RGS11, RHOBTB3, RNF115, RNF144A, RNF217, ROR1, RPS6KA2, RSRP1, SAMHD1, SCN7A, SCP2, SERINC1, SESN1, SESN3, SEZ6L, SHISA3, SHROOM3, SLC39A9, SLC44A1, SLC66A3, SNCAIP, SOS2, SPRED2, SSH2, SSX2IP, STK17B, STK39, SYNE2, SYTL4, TBC1D1, TCP11L2, TFDP2, TIPARP, TLR5, TMEM132C, TMEM144, TPD52L1, TSC22D3, TXNIP, UACA, UBALD2, USP46, USP53, USP54, UST, VGLL3, VIT, WASF3, WDR47, YPEL2, ZBTB16, ZFAND5, ZMAT1, ZNF232, ZNF274, ZNF438, ZNF518A

Column: NIHMS1835045-supplement-Supp_table_20_5.xlsx-PVneg_control-Gene
Genes (199): ABCA10, ACAD10, ACBD6, ADAMTS3, ADAMTS8, AFF1, AFF3, AKT3, ALPK1, ANKRD28, ANKRD29, ANKRD6, ANKS1A, ANTXR2, ANXA1, AOPEP, APLF, APPL2, ARHGAP25, ARHGEF26, ARHGEF28, ASAP2, ATP10D, ATP9A, BMP5, BTBD8, CCDC171, CCND3, CDH11, CEP112, CEP290, CFH, CMPK2, CNKSR2, COL14A1, COL8A1, COLEC12, CP, CPED1, CRACD, CREBBP, CRYBG3, DDX60, DOCK7, DOCK9, DST, DZIP1L, ENOX2, ENTREP1, EPHA3, EPSTI1, ERCC1, ESR1, FAM117B, FAM13A, FBXO32, FBXW4, FGF14, FLRT2, FMN1, FOSB, FOXO3, FOXP1, FOXP4, FREM1, GAB1, GBP1, GOLGA8H, HELB, HERC6, IFI44L, IQCN, IQGAP2, IRF3, ITGA1, ITGB8, JUN, KALRN, KCND3, KCNN3, KIAA0586, KLF2, KLF7, LAMB1, LGR4, LHFPL6, LMTK3, LOXL1, LOXL3, LRMDA, MAN1A1, MAP3K5, MAP4K3, MED13L, MEOX2, MITF, MN1, MOXD1, MT1G, MX1, MYCBP2, MYO1D, MYO1E, N4BP2, NCOA3, NDC80, NFATC1, NFKBIZ, NIBAN1, NLRC5, NLRP1, NMNAT3, NOX4, NREP, NRXN3, OAS1, OLA1, PARP9, PCOLCE2, PCSK6, PDE3B, PHACTR2, PHIP, PI16, PIP4K2A, PLCE1, PLEKHG1, PLSCR4, PLXDC2, PRDM6, PRELID2, PRKCH, PROS1, PRR16, PTPN13, RAD51B, RANBP17, REPS2, RERE, RGL1, RNF115, RNF19B, RNF213, RNF217, ROR1, SAMD9L, SCP2, SEMA3C, SEPTIN11, SGIP1, SGK3, SH3YL1, SLC44A5, SMARCAL1, SORCS1, SOS2, SP110, SPIN1, STAT1, STAT2, STON2, SULF1, SVEP1, SYNE1, SYNPO2, TANC2, TBC1D12, TBC1D19, TBC1D4, TBCK, TENM1, TENM4, TENT4B, TEX14, TEX29, TMEM117, TMEM135, TMEM144, TMEM71, TNS3, TOP6BL, TRANK1, TRIP11, UACA, UBE4B, UNC5C, USP53, UTRN, VWA8, WASF2, WDR27, XAF1, ZDHHC21, ZFHX2, ZNF232, ZNF383, ZNF704, ZNF827, ZNF98

Column: NIHMS1835045-supplement-Supp_table_20_5.xlsx-RBM20_control-Gene
Genes (121): ABHD5, ADAMTS5, AFF3, AKT3, ANKRD28, ANXA1, AOPEP, ARGLU1, ARHGAP10, ARL15, ATOSA, ATP10D, ATP9A, BNIP3L, BTBD8, CACNA2D1, CALCOCO1, CARMIL1, CCN2, CEP350, CFH, COL8A1, CP, CRACD, CRIM1, CSRNP3, CTSF, DND1, DNM1, DOCK9, EDIL3, EEIG2, EFR3A, ELAPOR2, ENOX2, EPB41L4A, EPHA3, FBXL20, FGD4, FGF14, FOSB, FOXO3, FOXP1, GAB1, GPR39, HBA2, HBB, HBP1, IQCN, IQGAP2, IRS2, ITGA1, KALRN, KANSL1, KCNC4, KDM7A, KIF13A, KIF13B, KLF12, KLF2, KLF8, LRRC37B, LTBP2, MAMDC2, MAP3K3, MAP3K5, MAP4K3, MBOAT1, MEOX2, MOXD1, MTUS1, MYH10, MYO1D, NEDD4, NFATC1, NOX4, NPAS3, NTN4, PCOLCE2, PCSK6, PDE3B, PI16, PIK3CA, PLEKHH2, PLSCR4, PLXDC2, PPM1B, PPP1CB, PREX2, PROCR, PRR16, PTPN13, RANBP17, RFTN2, RMDN2, RNF115, RSRP1, SAMD5, SESN1, SESN3, SGIP1, SHOC1, SLC44A5, SORT1, ST8SIA4, STK38L, SULF1, SVEP1, SYNPO2, TBC1D12, TBC1D32, TBC1D4, TENM4, TNS3, TOP6BL, UACA, UBALD2, USP53, UTRN, WDR47, ZNF438

Column: NIHMS1835045-supplement-Supp_table_20_5.xlsx-TTN_control-Gene
Genes (188): ABLIM1, ACSL1, ADAM23, AFF3, AKT3, ALDH6A1, ANKRD28, ANXA5, AOPEP, APBB2, ARGLU1, ARHGAP10, ARHGEF26, ARL15, ASAP1, ASAP2, ATOSA, ATP10A, ATP10D, ATP11B, ATP9A, BCL7A, BMP5, BNIP3L, CACUL1, CARMIL1, CCND3, CD58, CDK11A, CEP104, CFH, CHST7, CLMN, CNKSR2, CNTRL, COL8A1, COLEC12, CPEB2, CRACD, CTDSPL, CTTNBP2, CYP4B1, DAPK1, DCAF6, DLD, DOCK5, DOCK9, DYNC2LI1, ECHDC2, EEF2K, EFHD1, ENOX2, ERCC1, ERRFI1, FAM117B, FBXO42, FGD4, FMNL2, FNIP2, FOSB, FOXO1, FOXO3, GAB1, GPM6B, GPR39, GRAMD1C, HEG1, ICA1L, IL16, INSR, IQGAP1, IRS2, ITGB8, JUND, KALRN, KANK1, KDM3A, KIF13B, KLF12, KLF2, KLF7, KLF8, KLHL24, KLHL29, LAMB1, LGR5, LIN7A, LRMDA, MAMDC2, MAP2, MAPK8, MED13L, MEOX1, MFAP5, MICAL2, MLF1, MTSS1, MTUS1, MYADM, MYO1D, NAA11, NCOA2, NDE1, NDUFAF6, NEDD4, NEK3, NEO1, NFATC2, NOX4, NPAS3, NPPB, NRXN3, OGFRL1, PCOLCE2, PCSK6, PDE3B, PDGFD, PDK3, PDZD2, PDZRN4, PHKA1, PI16, PIP4K2A, PLEKHH2, PLSCR4, PLXDC2, PLXNA2, POC1B, PODN, PPM1B, PPP1CB, PRR16, PTPDC1, PTPN13, PTPN21, PTPN9, PXDNL, RAI2, RANBP17, RERE, RFTN2, RFX2, RGS11, RHOBTB3, RNF115, RNF217, ROR1, SAMHD1, SCP2, SESN1, SESN3, SHROOM3, SKIL, SLC22A15, SLC35E3, SLC41A2, SORT1, SOS2, SPINK13, SPTAN1, SSX2IP, ST8SIA4, STK17B, SULF1, SVEP1, SYTL4, TBC1D17, TBC1D19, TBCK, TCP11L2, TIPE3, TMEM132C, TMEM71, TOP6BL, TPD52L1, TRPC1, TSC22D1, TTC39C, UACA, ULK1, USP53, USP54, UTRN, VWA8, WDFY2, WNK3, ZBTB16, ZFAND5

Column: NIHMS1835045-supplement-Supp_table_67.xlsx-GWAS_Supplementary_Table-Unnamed_5
Caption: variants associated with DCM. We selected candidate genes from 15 previously identified DCM loci (**Table S67**)
Genes (7): ALPK3, BAG3, FHOD3, FLNC, MLIP, SLC39A8, ZBTB17

Column: NIHMS1835045-supplement-Supp_table_67.xlsx-GWAS_Supplementary_Table-Unnamed_9
Caption: variants associated with DCM. We selected candidate genes from 15 previously identified DCM loci (**Table S67**)
Genes (13): BAG3, CDKN1A, CTSB, FHOD3, FLNC, LSM3, MTSS1, NMB, PRKCA, SMARCB1, SVIL, TTN, ZBTB17

Column: NIHMS1835045-supplement-Supp_table_67.xlsx-GWAS_Supplementary_Table-Unnamed_13
Caption: variants associated with DCM. We selected candidate genes from 15 previously identified DCM loci (**Table S67**)
Genes (12): BAG3, CDKN1A, CTSB, FHOD3, FLNC, MLIP, MTSS1, PRKCA, SLC39A8, SMARCB1, SVIL, TTN

Column: NIHMS1835045-supplement-Supp_table_11_6.xlsx-LMNA_control-Gene
Genes (220): ABCG2, ABHD2, ABTB2, ACSM5, ACSS3, ADGRG7, ADGRL3, AGRN, AHSA1, ANK3, ANTXR2, APPL2, ARHGAP24, ARHGAP26, ARL13B, ARRDC4, ATAD2, ATOSA, ATP2C1, ATP8B1, ATXN7L1, B3GALNT2, BACH2, BCL2, BMPR2, C14orf132, C1orf198, C1orf21, C5AR1, C5orf46, C6, CALD1, CAMK2B, CAMLG, CASQ2, CCDC93, CEP350, CFAP61, CHST3, CLEC16A, COL23A1, CPEB4, CPED1, CRIM1, CYLD, DCBLD2, DLGAP4, DOCK5, DYRK1A, ECE1, EDA2R, EDNRA, EFNA5, EIF2AK3, EIF4G2, ENAH, EPB41L4B, EXT1, EYA4, FAM241A, FKBP5, FLACC1, FLNB, FLNC, FNDC3B, FOXO3, FUS, FYN, GABPB2, GALNT10, GPR137C, GRK3, HBA1, HBA2, HBB, HDAC4, HDAC7, HEG1, HIPK2, HS3ST3A1, HSP90AA1, HSPA4, HSPB8, HSPH1, IFT43, IFT54, IGF1R, INSR, INTS2, IPO5, JAK1, JAK2, JARID2, KATNIP, KCNAB2, KDM3A, KIAA1217, KIAA1614, KIF13A, KLF9, KLHL36, KRABD3, LDLRAD4, LIMA1, LIN7A, LMTK2, LPIN1, LTBP1, MADD, MAP2, MAP3K3, MBNL1, MBOAT2, MCAM, MSS51, MT-CO3, MT-ND5, MTMR14, MTUS1, MXRA7, MYO18B, NEDD4L, NEDD9, NEURL1B, NPPA, NPTN, OBSCN, OGDHL, OSBPL6, OXCT1, P3H2, P3H3, PABPC4, PALLD, PALM2AKAP2, PARVA, PCDH9, PDE3B, PDLIM1, PDZD2, PER2, PHLDA1, PI4KB, PIK3R1, PLCE1, PPM1B, PPM1E, PROM1, PROS1, PTCHD4, PTPN1, PTPN11, PTPN14, RANBP17, RASAL2, RBPMS, RHOBTB1, RICTOR, RND3, RNF146, RNF150, ROCK2, ROR1, RORA, RPGR, RPS6KA2, RRAS2, SAMD12, SAMTOR, SCGB3A2, SF3B1, SLAIN2, SLC1A3, SLC25A48, SLC4A7, SLC7A8, SLITRK4, SLK, SMC6, SPATS2L, SPOCK1, STAT4, SVIL, TBC1D1, TBC1D8, TBCE, TCEAL2, TMEM117, TMEM71, TMTC1, TNNT1, TOR1AIP1, TSC22D2, TSPYL2, TTLL7, U2AF1, UACA, UBR4, ULK1, UNC80, URB1, USP53, VCL, WASHC2A, WEE1, WNT9A, XPO1, XPR1, YBX3, YWHAG, ZBTB16, ZDHHC14, ZNF106, ZNF117, ZNF189, ZNF385D, ZNF516, ZNF827, ZSCAN30, ZSWIM8

Column: NIHMS1835045-supplement-Supp_table_11_6.xlsx-PKP2_control-Gene
Genes (119): ABCG2, ABHD18, ADAM28, ANTXR2, APOL4, APPL2, ARG2, ARHGAP24, ARHGAP26, ARL13B, ARSJ, ATAD2, ATRNL1, BCL2, C1orf21, C5AR1, C6, CCDC93, CDKL5, COL23A1, CPEB4, CPNE8, CRIM1, DOCK5, DPYSL2, DYRK1A, ECHDC3, EDA2R, ENAH, EXT1, FEZ2, FKBP5, FNDC3B, FNIP2, FOXO1, FOXO3, GABRB1, GALNT17, GBF1, GPCPD1, GRK3, HBA1, HBA2, HBB, HDAC4, HEG1, HNRNPA1L2, IGF2R, IL31RA, INSR, JAK2, JARID2, KDM3A, KLF9, KLHL36, KRABD3, LAMA3, LCN12, LDLRAD4, LIN7A, MAOA, MAP2, MAP3K3, MBOAT2, MTMR14, MTUS1, NEDD4L, NEDD9, NPAS3, NPHP4, OTUD1, P3H2, PACRGL, PDZD2, PIK3R1, PKNOX1, PLCE1, PM20D2, PPM1B, PPM1L, PRKCE, PTPN14, RASAL2, RELN, RHOBTB1, RMDN2, ROCK2, RRAS2, SH3BGR, SLBP, SLC1A3, SLC4A7, SLC7A2, SLC7A8, SNRK, SOS1, SRSF6, STC1, SYCP1, TBC1D8, TMEM164, TMEM71, TMTC1, TTC39C, TTLL7, ULK1, VCL, WASHC2A, WNT9A, XPR1, YBX3, YWHAG, ZBTB16, ZDHHC14, ZFAND5, ZMAT4, ZNF106, ZNF189, ZRANB1

Column: NIHMS1835045-supplement-Supp_table_11_6.xlsx-PVneg_control-Gene
Genes (24): AGRN, BACH2, BCL2, EEF1A1, EPSTI1, FNDC3B, FOSB, GAS7, HSP90B1, HSPB8, IER5L, IGF1R, MT-CO3, PARP14, PARP9, PHLDA1, PLAAT4, PLCE1, SHFL, SPON1, SRCIN1, STAT4, XPR1, ZDHHC14

Column: NIHMS1835045-supplement-Supp_table_11_6.xlsx-RBM20_control-Gene
Genes (18): C3orf52, CPEB4, DNER, EEF1A1, HBA2, HBB, HVCN1, LDLRAD4, MAPK4, MOB1B, PABIR3, PDE3B, PDE8B, PITPNC1, SHFL, SLC1A3, TMTC1, WWTR1

Column: NIHMS1835045-supplement-Supp_table_11_6.xlsx-TTN_control-Gene
Genes (34): ABCA8, AKTIP, ALKAL2, ANTXR2, APPL2, ARHGAP26, ATAD2, C6, EPB41L4B, FKBP5, FNDC3B, FOXO3, HBA2, HBB, HEG1, KLHL36, LDLRAD4, MADD, MBOAT2, PAFAH2, PAQR3, PDCD4, PDZD2, PLA2G5, PLCE1, RAB11FIP1, RHOBTB1, SLC7A8, STAT4, URB1, USP53, YWHAG, ZNF106, ZNF189

Column: NIHMS1835045-supplement-Supp_table_32.xlsx-LMNA_control-Gene
Genes (76): ACSL3, ANKS1A, APOLD1, ARHGAP26, ARRDC2, B4GALT1, BAIAP2, BID, CA4, CERK, COL25A1, CORO2B, CPAMD8, CREB5, CSRNP1, CYRIA, DDIT4, EGFR, ELL2, EPB41L5, ERN1, ESYT2, F2RL3, FGFR1, FKBP5, FLT1, GGT5, GRB10, HBA2, HBB, HMCES, HPCAL1, HYAL1, IFNGR1, IRAK3, ITGA5, JDP2, KCNB1, LMBR1, LPL, LSS, MT1E, MT1M, MT1X, MT2A, MYO5C, NAV2, NBPF20, NETO1, PARD3B, PER1, PLEKHG1, PRSS23, PTPN5, PXN, RASIP1, RASL10A, RNF115, RPGR, RYBP, SH3BGRL2, SH3RF1, SH3RF3, SLC16A6, SLC25A29, SLC75A1, SNED1, SPRED2, STARD3, TACC1, TAMALIN, TMEM233, TRIM35, TSC22D3, WDR47, YBX3

Column: NIHMS1835045-supplement-Supp_table_32.xlsx-PKP2_control-Gene
Genes (40): ARRDC2, ATP10A, BAIAP2, BCO2, CARMIL1, CCND3, CDA, COL25A1, CORO2B, CSRNP1, DDIT4, ESYT2, FAM25C, FKBP5, FLVCR2, FOSB, IFNGR1, ITGA5, ITPKC, KCNT2, MT1E, MT1M, MT1X, MT2A, NRG1, PDZD2, PER1, PLCXD3, PRKX, PWWP3B, RHOB, RIPOR2, RNF115, SCGN, SERPINE1, SLC41A2, SNED1, SNTG2, TIPARP, TSC22D3

Column: NIHMS1835045-supplement-Supp_table_32.xlsx-PVneg_control-Gene
Genes (27): ATP10A, BAIAP2, BID, CCND3, CHST3, CORO2B, CSMD1, DOCK5, FKBP5, INO80D, INSR, KCNN3, PDZD2, PIEZO2, PIP5K1C, PRKX, RNF115, SCGN, SERPINE1, SLC22A23, SLC26A3, SLC27A6, SLC30A10, SPRED2, TAFA5, TLE1, ZMAT4

Column: NIHMS1835045-supplement-Supp_table_32.xlsx-RBM20_control-Gene
Genes (14): COL25A1, CSRNP1, HBA2, HBB, LPL, MT1A, MT1E, MT1M, MT1X, MT2A, NETO1, SERPINE1, SNTG2, TSC22D3

Column: NIHMS1835045-supplement-Supp_table_32.xlsx-TTN_control-Gene
Genes (98): ACSL3, AKT3, ANKS1A, ARHGAP26, ARRDC2, ATOH8, ATP1A1, ATP7B, BAIAP2, BID, CA4, CACNB4, CCND3, CDA, CDK14, CERK, CLMN, COL25A1, CORO2B, CPAMD8, CREB5, CSRNP1, CTDSPL, DDIT4, DENND3, DNAI4, DOCK9, DSCAML1, DYNC2I1, EEF1A2, EGFR, ELMO1, EPB41L5, ESYT2, F2RL3, FKBP5, GALNT18, GGT5, GRAMD4, GRB10, HPCAL1, IFNGR1, IGSF9B, IMPDH1, ITGA5, KCNB1, KIAA1549, KLF12, KLF9, LDLRAD4, LMBR1, LPL, LRRC8A, LSS, MINDY2, MT1E, MT1M, MTUS1, NAV2, NCKIPSD, NETO1, NINJ2, NPPA, NPPB, OTUD7A, PARD3B, PDZD2, PER1, PIP5K1C, PKD1, PNMT, PRKX, RASL10A, RNF115, RPGR, RYBP, SEPTIN9, SERPINE1, SH3BGRL2, SH3RF3, SLC25A29, SMARCA2, SNTG2, SPRED2, STARD3, STK39, TAFA5, TAMALIN, TBCD, TMCC3, TMEM233, TNNT3, TSC22D3, UMODL1, WDR47, ZBTB16, ZBTB8A, ZDHHC11B

Column: NIHMS1835045-supplement-Supp_table_58_9.xlsx-LMNA_control-Gene
Genes (99): ABCA6, ABCC4, ACSM1, ACSM3, ADAM23, AGMO, AJAP1, ANKS1B, ASAP2, ATP11C, BICC1, C14orf132, C1orf21, CERS6, CLASP1, CPNE2, CSGALNACT1, CTDSPL, CYP7B1, DAPK2, DEPP1, DGKB, ELN, FAM135B, FBXO32, FGD4, FMNL3, FRAS1, GALR1, GHR, GINS3, GPC6, GRB10, GRIA1, GRIA3, GRID2, GRIN2A, GRK3, HEG1, HIVEP3, HS3ST2, HS3ST4, IGFBP2, IKZF2, IP6K3, KANK4, KCTD3, LAMA3, LRRC7, LTBP1, MAML3, MAP2, MYO1E, NBPF26, NCAM1, NEGR1, NIBAN1, NOX4, NPNT, NR1D1, OGFRL1, OSBPL6, PALM2AKAP2, PARD3, PDK4, PDZD2, PLCG2, PRELID2, PTGFRN, PTPRG, PTPRN2, RASGEF1B, RBMS3, RBPMS, RGS12, RORA, RPGR, SH3RF3, SIPA1L1, SLC16A12, SLC2A9, SLC5A7, SPSB1, STK32B, SVIL, SYBU, TAC1, TFDP2, THSD4, THSD7A, TMEM132B, TRAK1, XG, XYLT1, YPEL1, ZBTB16, ZFAND5, ZFPM2, ZFYVE28

Column: NIHMS1835045-supplement-Supp_table_58_9.xlsx-PKP2_control-Gene
Genes (102): A2M, ABCA6, ABTB2, AJAP1, ANKRD33B, ANLN, APCDD1, ARL17B, BICC1, C14orf132, CABLES1, CHST9, CNOT6, CPM, CSGALNACT1, CTDSPL, DGKG, EFCAB5, ELN, FAM135B, FBXO32, FGD4, FKBP5, FMNL3, FOXO1, FOXO3, FRAS1, GALR1, GHR, GRB10, GRID2, HAND2, HIVEP3, HS3ST4, IKZF2, INSR, INTS10, IP6K3, JHY, KCNQ5, KIF13B, LAMA3, LRRC1, LRRC8A, MALRD1, MAP2, MMP28, MRC1, MYO1E, NBPF26, NCAM1, NDUFAF6, NFATC2, NIBAN1, NKAIN2, NOX4, NPNT, NRG2, OGA, OGFRL1, OLFM1, OSBPL6, PARD3, PATZ1, PDK4, PDZD2, PHYHD1, PHYHIPL, PINX1, PKIA, PLAAT4, PPM1B, PRELID2, PRKX, PRUNE2, PTPRN2, PXK, RGS7, RHOB, SESN1, SH3RF3, SHOC1, SIPA1L1, SLC2A9, SLC5A7, SRPX, STARD3, SV2B, SYBU, TFDP2, TMEM132B, TMEM168, TMEM50B, TNFSF10, TSC22D3, TTC39B, WNT6, XYLT1, ZBTB16, ZFAND5, ZNF652, ZNF704

Column: NIHMS1835045-supplement-Supp_table_58_9.xlsx-PVneg_control-Gene
Genes (44): ABCC4, ALK, DDX60, EPSTI1, FBL, FGF10, FRMD4A, GAB1, GALR1, GRIA1, GRID2, GRIK2, HERC6, HMCN1, HS3ST4, IFI44L, IFIH1, IL1RAPL2, ITGA1, KIRREL3, LDLRAD3, LGR5, LRMDA, MMP17, MX1, MYO1E, NOX4, NRG3, NRXN1, OTOGL, OVCH1, PDE10A, PLXDC2, PRKCA, PTPRG, PTPRN2, RANBP17, RSAD2, SIPA1L1, TMPRSS9, TRIM14, XAF1, XYLT1, ZBTB16

Column: NIHMS1835045-supplement-Supp_table_58_9.xlsx-RBM20_control-Gene
Genes (41): A2M, ABCA6, ASPH, AUTS2, CCDC62, CHST9, CTDSPL, CYP27C1, DGKB, FOS, GAB1, GALR1, GRID2, HAND2, HBB, HS3ST4, IKZF2, ITGA1, KCNMA1, KCTD3, KIAA1217, LAMA3, LGR4, LTBP1, MAP2, MYO1E, NAALADL2, NEGR1, NOX4, OGFRL1, PDK4, PTPN13, PTPRG, SEMA5A, SESN1, SIPA1L1, SLC5A7, SYBU, TFDP2, XYLT1, ZNF704

Column: NIHMS1835045-supplement-Supp_table_58_9.xlsx-TTN_control-Gene
Genes (95): ABCA6, ABCA9, ADAMTS12, ADAMTS19, AJAP1, APBB2, ARL17B, ARRB1, ASAP2, BICC1, C14orf132, CAB39L, CCDC30, CERS6, COL21A1, CPM, CSGALNACT1, CTDSPL, DAPK2, DPYSL2, EFCAB5, ELN, F2R, FAM135B, FBXO32, FGD4, FGF14, FMNL3, FOSB, FOXO3, FRAS1, GALR1, GHR, GIMAP2, GRB10, GRIA1, GRIA3, GRID2, GRK3, HAND2, HIP1, HIVEP3, HS3ST4, IKZF2, IL1RAPL2, IP6K3, IRS2, ITGA1, ITGA2B, KCNQ5, KIAA1217, LAMA3, LRRC7, LRRC8A, LTBP1, LYPD6, MAML3, MAP2, MB, MMP17, MYL2, MYO1E, NEGR1, NFATC2, NIBAN1, NOX4, NPPB, NRXN1, OGFRL1, PARD3, PDZD2, PIP4K2A, POSTN, PSRC1, PTPRG, PTPRN2, RARB, RBPMS, RORA, SH3RF3, SIPA1L1, SLC12A8, SLC2A9, SLC5A7, SPESP1, SPSB1, SRPX, TFDP2, TTC39B, XYLT1, YPEL1, ZBTB16, ZFAND5, ZNF536, ZNF704

Column: NIHMS1835045-supplement-Supp_table_28_4.xlsx-LMNA_control-Gene
Genes (138): ADAMTSL1, ADRA1B, AFF3, AGAP5, AKAP12, AKAP6, ALDH1A2, ANK3, ANO3, ARHGAP10, ARL15, ASPG, ATP10A, B4GALT1, BACE2, BHMT2, BICC1, BTG2, CARMIL1, CCDC3, CD27, CDYL2, CFH, COL8A1, CPXM2, CRACD, CTDSPL, CYSLTR1, DCDC2C, DGKG, DTNA, ELN, EXT1, FAT3, FGD5, FGF14, FKBP5, FLNA, FOXO1, FOXO3, FREM1, FRRS1, GADD45G, GAPVD1, GATA6, GOLGA8A, GRIK2, HIF3A, HLA-DRB1, HOMEZ, HS3ST2, HTR2A, ID1, ID4, ITGA8, IWS1, JADE1, JPH2, KALRN, KCNK6, KCNMA1, KCNQ5, KCNT2, KIF6, KLF4, LMO3, LTBP1, LUZP2, MACROD2, MAMDC2, MBIP, MEGF6, MFAP4, MICAL2, MYH11, MYLK, NAV2, NCS1, NEO1, NKAIN3, NPPB, NR4A1, NR4A3, NTRK3, PALLD, PARD3B, PAX3, PCDH15, PCDH7, PDGFD, PDZRN3, PDZRN4, PGR, PIEZO2, PLA2G4A, PLPP3, PLSCR4, PLXDC2, PPIC, PPP1CB, PRELID2, PRKAG2, PRKAR1B, RAMP1, RANBP3L, RASAL2, RCAN2, RGPD8, RGS7BP, RYR3, SACK1D, SAMD3, SAMHD1, SDC4, SDK1, SERPINE1, SH3BP5, SLC41A1, SORBS1, SPTAN1, STK36, STOX2, SVEP1, SVIL, TGM2, THRB, TMEM132C, TRAF5, TRPM3, TSC22D1, TSC22D3, VCAN, XPO7, ZBTB16, ZFAND5, ZNF583, ZNF98, ZNRF3

Column: NIHMS1835045-supplement-Supp_table_28_4.xlsx-PKP2_control-Gene
Genes (80): ADAMTSL1, ADRA1B, AKAP6, ARHGAP10, ARHGAP24, ARL15, ARL17B, ASPG, BAHD1, BCL9, CARMIL1, CFH, CHSY3, CNKSR3, CNTN4, CPXM2, CRACD, DGKG, DIAPH3, EFEMP1, ELN, ENAH, ERI2, EXT1, FAT3, FGF14, FMO3, FOSB, FOXO3, FOXP1, FRMD4A, GALNT18, GATA6, GRIK2, HTR7, ITGA8, JPH2, KCNK6, KCTD16, LPAR1, LPP, LUZP2, MAOB, MEIS1, MID1, MYH11, MYOCD, NAV2, NEDD9, NLGN4X, NTRK3, PALLD, PCDH7, PCED1B, PDE4D, PDLIM3, PDZRN3, PDZRN4, PICALM, PRELID2, PRKAR1B, RASAL2, RCAN2, SAMD3, SAMHD1, SDK1, SERPINE1, SESN3, SH3RF3, SHROOM3, SLIT3, SMAD7, SORBS1, TANC1, TMEM131L, TMEM132C, VCL, ZBTB16, ZFAND5, ZNF98

Column: NIHMS1835045-supplement-Supp_table_28_4.xlsx-PVneg_control-Gene
Genes (21): ADRA1B, BICC1, BMP6, CCDC85A, CSMD1, EFEMP1, ELN, FAT4, FMO3, INO80D, ITGBL1, KLF15, LMO3, LUZP2, PDGFD, PLXDC2, RASGEF1B, SAMD3, SAMHD1, SLC26A3, SLC27A6

Column: NIHMS1835045-supplement-Supp_table_28_4.xlsx-RBM20_control-Gene
Genes (15): ACTA1, ADAMTSL1, ANO3, ARHGAP24, COL8A1, CRACD, DCDC2C, GRIA1, GRIK2, KALRN, LUZP2, PRKAR1B, SAMD3, SERPINE1, ZNF571

Column: NIHMS1835045-supplement-Supp_table_28_4.xlsx-TTN_control-Gene
Genes (10): ACTA1, CARMIL1, ELN, FAT4, FLT1, FRAS1, LUZP2, MEX3B, NKAIN3, NPPB
